Paper: PMC10029288
Source: Rummagene, which extracts columns of genes from supplementary tables. Genes are given as human symbols even where the study used another organism, and not in the table's order.

Column: 12967_2023_Article_4052.nxml--TLR
Caption: model was used and the following confounders were corrected: B cells, CD8 + T, CD**4**  The cox proportional hazard model of the MMP family faiand six tumor infitrating immune cells in HNSCB_cellCD8_TcellCD4_TcellMacrophageNeutrophilDendriticMMP1MMP2MMP3ILF3MMP7MMP8MMP9MMP10MMP11MMP12MMP13MMP14MMP15MMP16MMP17MMP19MMP20MMP21MMP23BMMP24MMP25MMP26MMP27MMP28
Genes (11): ILF3 MMP1 MMP10 MMP11 MMP12 MMP13 MMP15 MMP16 MMP3 MMP7 MMP9

Column: 12967_2023_Article_4052.nxml--Key_TF
Genes (24): CTNNB1 ETS1 ETS2 ETV4 FOS HDAC1 JUN KLF8 MAZ NCOA3 NFKB1 NFKBIA PPARG RELA RUNX2 SNAI2 SP1 SRF STAT1 STAT3 TFAP2A TP53 TWIST1 YBX1

Column: 12967_2023_Article_4052.nxml--MMP
Genes (40): ATM ATR AURKB CDK5 ILF3 JAK2 LYN MAP3K8 MKNK2 MMP1 MMP10 MMP11 MMP12 MMP13 MMP14 MMP15 MMP16 MMP17 MMP19 MMP2 MMP20 MMP21 MMP23B MMP24 MMP25 MMP26 MMP27 MMP28 MMP3 MMP7 MMP8 MMP9 NEK2 NTRK1 PKN2 PLK1 PRKD1 ROCK1 SYK ZAP70

Column: 12967_2023_Article_4052.nxml--Unnamed_0
Genes (24): ILF3 MMP1 MMP10 MMP11 MMP12 MMP13 MMP14 MMP15 MMP16 MMP17 MMP19 MMP2 MMP20 MMP21 MMP23B MMP24 MMP25 MMP26 MMP27 MMP28 MMP3 MMP7 MMP8 MMP9
